Paper: PMC7486921
Gene lists read by software from the paper's tables and supplementary files (Rummagene). Names were converted to human gene symbols, whatever the organism studied; row order is not kept.

Column: 41467_2020_18146_MOESM6_ESM.xlsx-Figure_3-Unnamed_1
Genes (6): ATP5F1B, MT-CO2, SDHA, NDUFS1, NDUFA9, MT-CO1
